Source: Rummagene, which extracts columns of genes from supplementary tables. Genes are given as human symbols even where the study used another organism, and not in the table's order.

Genes (690): OFD1, GSTM2, REEP6, GJD4, DNAH1, C14orf180, FKBP1B, CHRDL1, ALG13, TRIP11, ZMYND8, ZNF248, TEAD1, C1R, SFPQ, LRP1, SAP30, ZNF324, PRIM2, CPNE7, NOL8, USP24, GPAM, PRUNE2, HIPK2, DRD4, SLTM, SLMAP, PTBP2, ZFYVE1, KLHDC9, BCLAF1, LETM1, LMBR1L, C21orf58, TMEM45A, ROR1, TIPE1, TTC7A, CXorf38, PDLIM1, ANKRD36B, ACSL1, ATF6B, BMS1, TRIO, LMNA, ANKFY1, DHX34, GSG1, JAK1, LEPROT, HERC4, TRIM66, ARHGAP29, SLC26A2, PURA, SCRN2, C15orf61, ASRGL1, GRIPAP1, DDX55, ZNF273, SCAI, PNPLA7, SEPTIN8, OLFML3, TRMT1, TAFA2, TERF1, CTSL, IGF2BP3, MGAT4B, VTN, ZBTB9, COL6A3, ZPR1, ETNK1, SS18L1, KANK3, DCLK1, SNIP1, TTC14, SPATS2, NELFA, RBM43, BNIP3L, CUL4B, UBTD2, PATJ, SFRP4, PCID2, NR3C1, EEF2, ZNF875, ENPP1, AHNAK, CBFA2T2, KMT2C, METTL21A, XPO6, COL7A1, FRMD4A, PSMD10, D2HGDH, FLRT2, NSMF, DOCK9, MED15, SLC25A16, ALDH7A1, GSDMB, SF1, GPATCH2, PCDH18, SEMA6C, DDX39A, WDFY3, EIF4G1, MAVS, CCNI, KPNA6, AMDHD2, KCNJ12, ABI2, DEPP1, ZMYM2, SUGP2, ANKRD12, CCL15, CCDC57, LSP1, FAT1, TMEM41A, SAP30L, SALL2, PGGHG, RBX1, PIN4, KANK1, RPL13A, MSTO1, MESD, GPCPD1, BMP8B, JMJD7-PLA2G4B, MGA, BAX, CENATAC, DENND10, EDA, HARS2, CCDC170, TTC28, HELZ2, LEPROTL1, LNP1, RABEP1, ERVMER34-1, RETSAT, ZNF302, HSPA8, SHC3, RIN1, ACAN, XRCC3, LIAS, IPO7, IKZF2, RABGEF1, RPL10A, MEIS3, DNAJC12, ZNF430, INO80D, PCNX4, RNF220, DBF4B, RPLP0, ZDHHC3, CAPRIN2, TFPI2, NCK2, COMMD2, MYO1D, FBXO4, CERS6, COX6B2, GARIN1A, PPTC7, CNP, ARMH4, SBNO2, RC3H1, ASL, PDE4DIP, SCD5, CEP170B, C9orf153, PCGF3, GPR155, TRAPPC3L, STIM2, CLCN1, INMT, ZBTB16, ARHGAP24, TBC1D22B, FAM177B, PLEC, COLEC11, STAG3, PDS5A, ARHGEF9, ZNF117, ARHGAP22, VAMP4, LAMA5, NOXA1, SLCO3A1, COL6A1, BBIP1, AURKAIP1, PRRG1, H3C7, SIRPB1, SET, ELMOD2, SMN1, PI4KB, CDC34, GCLM, PDPN, PCSK9, SH3PXD2A, NCOA6, TMEM200C, ZNRF3, TIGD6, SERP2, RALBP1, RANBP3L, ZNF667, SRRM3, PTBP3, NFIC, RGS19, ALOX12B, ODF2L, PGGT1B, SHROOM4, SACK1H, MRPS11, FAM120A, CYP2W1, HNMT, ZNF689, ZMYM6, MAN1A2, GRK5, MITF, PRPF38B, HSPG2, HACD2, PLCH2, ZNF713, SNAPC4, PLCXD1, ZHX1-C8orf76, RPL13, CPTP, ADAT2, TNFRSF4, KCNQ2, SNX29, C6, NHLH2, CHD9, ZDHHC11, SGSM2, JUP, FOXK2, TTC21A, RELL1, PMS1, FAH, DDX17, TICAM1, SLC25A6, HAND2, LRRC66, PARD3, NEFL, MLXIPL, CECR2, ZKSCAN1, ILDR1, RPS3, ZAN, A2M, OTULIN, CANT1, GRPEL1, NAA30, SLC25A34, ELK4, SLC38A5, KRTAP4-1, NAP1L3, THRA, CIC, SLC2A6, GOT1, FBXL14, GADD45G, DDX5, ZNF526, VEGFC, HNRNPAB, LRP2, RRN3, DIS3L2, NFAT5, ZBTB20, LEPR, TAGLN2, NEK6, POGZ, TNFAIP8, MSH5, KRABD4, B3GALT4, ORM1, ZNF789, DLG4, GNAL, FBXL17, RPS8, ITGB2, SFSWAP, DDX11, RBM3, ZMIZ1, PEDS1, PTK2B, TPTE, CARHSP1, RPL39, PHC3, GPX3, CTSC, SYNE2, ADCY4, NUP42, SMC2, ITGA10, SRRM2, SHPRH, FHIP2A, INVS, RABGAP1L, ZNF562, THEM6, COL4A6, GPR135, KMT2A, RNF13, TLK2, CHST12, SPEM2, ATAD3B, PPP1R9B, LAT2, IGIP, ACBD7, MEF2C, LTBP1, ZNF75A, ZNF133, EIF6, LIPC, CSF1, ITPR2, RPS6, ABCC10, KLF17, RBM10, MDH1B, AFDN, NTN1, CSAD, NPL, VPS41, ACVR1C, ANAPC16, RNF185, SLC27A1, ZNF157, GPR32, TPCN1, AFG3L2, ZNF763, HECTD4, SORD, PRPF40A, GHDC, TMEM182, IFT20, CREB3L2, LPIN3, CLSTN2, SMOC2, FZD9, IVD, PRKDC, MLLT10, PRKACG, PDXK, CCDC127, TPM3, KIAA1671, ELAC1, CBX2, C4orf46, PHF20L1, EP400, SLC16A12, HERC2, CLMN, ZNF2, SRSF11, TBC1D1, GATD1, VHL, H2AC20, GASK1B, NSUN5, HOOK3, POU2F1, DGAT2, POU5F1, PTPN14, RBM25, TRAP1, BCL7B, MLPH, ZNF287, L2HGDH, ERV3-1, NICOL1, PRM2, ATAD3A, MRPS16, POGLUT2, UBAP1L, MAGT1, SMG1, LNPEP, EIF3B, JAZF1, IGSF10, PLEKHG4, DMTF1, BNC2, SLC43A2, SPEG, BROX, MOSMO, TMEM64, DYNLT4, CD14, CCDC171, PFKP, INKA1, BCAS3, ACIN1, GBP6, ATXN1L, EPS15, ACAD9, NPLOC4, RCOR3, RNF213, ZNF572, CLEC18B, RASL11A, ANKRD45, C1orf167, PEX13, USP32, ATXN2, ZNRF1, FHL2, RILPL1, ASPRV1, MCF2L, TARBP2, ZNF217, ANKRD11, DNAAF19, NMNAT1, DNHD1, NAMPT, ARIH2, IGSF3, EBPL, PKD1L2, KPNA1, SHMT1, MYO1C, PI16, HDGFL2, CFLAR, GOLM2, LZIC, GTF2A1, CDC50B, KRABD2, FLI1, WDR59, MAP3K6, FRAT1, TET1, MROH1, INO80C, RPS2, WRAP53, FBXO3, TBXA2R, SEC16B, SIRAL2, SZRD1, CLEC2D, FUT6, DIO2, CPEB2, COPS7A, ALPK1, LIPE, G3BP1, CHMP4B, SLC35E4, HDAC8, ARPC5, RPS27, ING5, AP1S2, RGL1, CDS2, PAX7, ABCA9, C5orf63, RABL2B, FMOD, SOBP, PDCD11, GRK3, ZNF727, PMS2, JDP2, VIM, EBLN2, CSTF1, WDR97, KMT2D, HMGA1, TMEM86A, FHIP1B, RPL6, ZNF624, AGO3, CCDC177, SLFN5, NKTR, HYAL4, FNBP4, EEF1A1, HNRNPA1, MBTPS1, SAMD14, TMSB15A, APPL1, SGMS2, DGKZ, MACROH2A1, ANKRD36, SRSF1, BEND6, ADGRD1, ESYT1, ZSCAN2, CPAP, PI4KA, NCR3LG1, LUM, HOMEZ, TMEM229B, USP39, C1orf56, SLC2A5, PPIH, SLC25A51, ACP4, SSPN, RFX8, LZTS2, BBS7, TAF13, PLIN5, ORC2, RNF180, GUCD1, AIDA, ADAM15, WDR89, TMEM54, TPCN2, MZF1, HACD4, RDH13, STARD13, COQ3, SFRP2, YTHDC2, YPEL3, HSP90AB1, TMEM267, AQP7, ZNF445, HIRA, ZDHHC20, HFE, MDM4, BAG4, OGT, BCL2L15, CAVIN1, TBC1D5, CATSPERH, ARGLU1, AMZ1, INHBB, IFT74, SLC17A4, HDAC10, ZFC3H1, TWIST2, EDRF1, PUS7, GCNT1, PLEKHA1, CALML4, CTSH, IRF4, UNC80, MRPL57, H4C9, HMBOX1, DAAM2, SCN8A, DGCR2, MANBA, TRPS1, ABCC3, MECR, LY9, SLC29A3, DDHD2, EID3, SZT2, ANXA3, UBR4, HLX, SRSF5, NDUFV1, DENND4C, TAS2R31, SLC17A5, CNST, LAMA4, PIDD1, ADCY6, TRAM2, AS3MT, RPS18, RNPC3, LMAN2, HSCB, TRMT2B, URB1
Column: pone.0179583.s006.xlsx-RNA_BPA_at_10_nM-Symbol
Caption: 417 (respectively 367 and 621) up-regulated when compared to the control cells without bisphenol (**S2 Table**)  List of RNA (mRNA and lncRNA) and miRNA probes differentially expressed for the three bisphenols (A, F and S).Gene names (A) or miRNA symbols (B) have been determined with IPA. D indicates the presence of a duplication: two different probes are tagging the same gene. Fold changes (FC) are actually log2 transformed fold changes (log2FC), therefore if a FC is positive the probe is over-expressed in the tested condition compared to the control, whereas it is under-expressed when a FC is negative. In addition, when a FC is equal to +1 or -1, the probe is twice as over or under-expressed. P-values are corrected for multiple testing using Benjamini and Hochberg’s method to control the false discovery rate with a 5% threshold. Long intergenic non-coding RNAs data are displayed with a blue filing and small nucleolar RNAs data are displayed with a pink filing. ID corresponds to the probe id.(XLSX)  Click here for additional data file

Genes (930): AHNAK, RETSAT, ENY2, ARPC2, JUP, TNFSF12, C19orf73, CENPU, BAZ1B, POU5F1, COA5, C9orf153, STEEP1, PLBD2, VEZF1, TATDN3, HMGN2, SLC2A6, LNPEP, UBE2V1, THOC2, APOBEC3F, CHMP3, IFITM1, FEM1A, PPP3R1, PET100, AP5B1, CTDP1, CTSL, BMS1, TAF13, CELF6, MZF1, RNLS, MAOB, SET, ZBED6, CCDC146, CSAD, BTAF1, RENBP, D2HGDH, SYNPO, LAT2, BRF1, ALDH1A3, MSTO1, TSTD3P, CCNI, INHBB, MSRB2, CCDC57, JDP2, ZZEF1, C8G, TYW5, SNRNP40, HDAC10, ELMO2, TPCN1, ZDHHC21, ZFYVE19, ARGLU1, DDRGK1, FRAT1, TTBK2, ZXDC, MT2A, ZEB1, SRSF11, CCDC61, CTSH, BRD3, NDUFB2, MYO1C, ANKFY1, SCYL1, HM13, SLMAP, SUB1, MAVS, SIRPB1, PTK2B, DNHD1, MAGT1, TMEM167A, SLC5A3, BHMT2, RIPOR3, EBLN2, ARPC1B, KIF3C, ASL, RBM43, PHF5A, ZNF415, ITPK1, ARHGAP5, FZD1, ZNF605, PRRT4, CHD1, CDK9, H4C8, OGA, ZNF439, TNIP2, ATP2B1, PDE4DIP, GEMIN5, LYG1, SKA2, ABHD17C, EIF3A, PKD1, FAM167B, TIGD2, GARIN1A, IRF4, GUCD1, PCDH18, HMGB2, MOGAT1, ZCCHC17, KRABD5, PIBF1, MDH1B, MAP3K11, SORD, DLGAP4, BPTF, MLF1, PATJ, NEK6, CYP2W1, RAB12, ARIH2, MDM4, PLXNA4, AGA, POLD1, PPP2R5B, HOOK3, GCLM, PCDHGA3, CXXC1, EPHA4, GLYCTK, PKIG, ABCA7, CENPA, NPL, PUDP, HAT1, SH3PXD2A, DENND3, MAP2, NUDT4, PDIA4, BACC1, BMP8B, MRPL57, EXOC7, BTBD6, MT1X, KMT2C, SUN2, TNXB, PLEC, GPR162, CDC40, HEXB, AMD1, ZFAND2A, ERO1A, TRIO, DDB2, SPATS2, MIER3, POLR3H, LBP, CSTA, ATP5MJ, ARHGAP24, ZNF133, RNF207, SPEG, RBPMS, SYNE2, ZNF692, SLC25A16, KRABD2, MACF1, OSBPL8, NUP37, MYO19, DIDO1, AK3, ILF3, METTL21A, TMEM65, HSP90AB1, BHLHE40, ITPR2, HSPG2, BORCS5, SLC29A3, OGG1, SLC19A3, SLC25A51, ZNF667, SEC11C, CADM3, ALPK1, INKA1, TBC1D9, PGGT1B, COL6A1, VIM, MEF2B, HERC2, STAG3, RPLP0, ARMCX4, RALBP1, STARD13, PLPP6, ZBTB20, SLC6A17, HSD11B1, RBM4B, ATP9A, ZKSCAN1, GABRE, ANKRD45, AK1, PET117, SGSM2, FAM120B, RNF180, CRTC2, RXRA, RAD54B, TUG1, TRPS1, FAP, UBE2Z, PC, KPNA6, TESK1, HDAC8, LEPR, SDHA, IMPDH1, NBPF3, KMT2A, HYCC2, CCDC32, ALDOC, C15orf61, GNG5, FGFR1, GK, IL6ST, USP42, C2orf76, GGT7, RNF130, LUC7L, SDSL, LRWD1, SPAG4, ACBD5, SLC41A3, FGFR3, CYB561, CHIC2, ZNF763, EXOC3, ALYREF, ZNF248, NINL, NDFIP1, NUP155, DHRS7, LAMA5, SLX4, RNF213, MRFAP1, CHD4, PIK3C2A, LOC728743, SNRPE, COX7B, ZHX3, DRC9, RASGRP2, PPP1R3B, HSPA12A, LUC7L3, GATD1, TMEM250, PPIH, PIDD1, ZNF266, ZNF668, ZBTB16, ITPKC, CLIP2, WDR59, IGIP, LSP1, BCO2, CYP7B1, FAT4, WDR54, MTG2, SUGP2, RPS18, RBM41, ZSCAN9, CASS4, PIN4, URB1, AQP7, NOL12, CCDC47, OGT, CDV3, GPAM, ADCY6, ATP5MF, ZNF445, MAP1A, BNIP3L, NPEPPS, SNTB2, HUWE1, HBS1L, CECR2, ZDHHC3, ZNF473, UBXN6, GEM, RNPEPL1, ADAMTS1, MITF, SEMA3G, PARP10, POP1, PMEL, HOXA6, PHC3, RC3H1, ZNF195, RRBP1, AFDN, INTS11, GFPT2, AMZ1, TMEM40, HIPK2, TPP1, CDK11A, HOXB5, CLEC4A, MTG1, SHROOM4, ABHD2, CCNQ, SMC2, AP2A2, RIN1, ID4, ABCC3, ANKRD11, ATAD3B, STARD5, AP3D1, SETD5, ATXN2, PHF20L1, IRAG1, MARK4, TLR3, ZMYM2, SRRM2, FHIP2A, FCGBP, ZNF532, CKAP4, PLIN5, DYNC1H1, TMEM179B, SFSWAP, BAX, APEH, SEMA4G, GPR135, HIRA, PITRM1, ATXN3, SH3KBP1, CAPN3, CETN3, MOSPD1, C9orf50, SLC7A6, TRAPPC10, AP1S2, NDUFS1, CBL, SMG1, RPL19, CDC34, TARBP2, SLFN5, LARP6, LDB1, MED15, CEP350, ROR1, AIG1, GSDMB, PRKAG2, DEPP1, TRAP1, H4C11, SAMD4A, VHL, BMI1, BCAR1, DDX17, CUL9, CPE, CTNNB1, MRPS16, DGKQ, SRSF5, TPCN2, UFM1, MLPH, CCDC106, MRGPRF, IGSF3, ANKRD12, GPATCH11, MATN3, MID1, APPL1, UNC80, ACAD8, POU2F1, MED7, ETV5, RPL37, SLC12A8, TFCP2, NPEPL1, RAPGEF3, SHC1, VPS13A, LEPROTL1, SFI1, MCMBP, INF2, KRTCAP2, EPS15, AGO2, NDRG2, PI4KA, PSMD10, RAD54L2, NUDT14, SMC1A, SFPQ, ST6GALNAC4, PNPLA3, DCAF8, ENHO, ZC3H11A, FBXL15, PIK3C3, UNK, MGST2, KIAA0319L, MYO5A, MCOLN1, XPO6, ZWINT, EEF2, RCOR3, SMN1, NCOR1, GRK3, PDIA3, TCF25, CNDP2, PLIN2, MAST4, ARHGAP29, PICK1, DYRK2, NDRG1, COQ8B, SRSF1, ARPC4-TTLL3, HMBOX1, TLK2, TTI1, TMEM63A, KRTAP10-1, SELENOO, GPR155, CAVIN1, UBR4, GLOD4, PLXNB1, NFIX, STAU2, CD33, EFEMP1, FZD2, DONSON, SNX29, TOP3B, AAMDC, TST, GHDC, JUN, LAMTOR5, FUT6, ORC2, THOC7, XRCC3, DUSP9, PRPF40A, CACNB2, CCNJ, ANKRD36B, LSM5, ZNF37A, NCOR2, MYBL1, SMAD1, CPT1C, IGF2BP1, KRABD4, ZFHX4, LMTK2, ZNF589, CCSER2, LAMP2, ZNF2, KAT2A, CYP27C1, ZYG11B, NOTCH2, WASHC1, NAP1L5, PDGFA, DOK7, TCOF1, AAK1, TP53BP2, FMO4, PLEK2, C1orf35, CA2, PMS2, RPTOR, UBE2T, MRPL33, PRIM2, TBX3, MXD4, ACIN1, EAPP, RBX1, UBE2W, VPS39, VAMP4, HDAC7, DRD4, HOMEZ, FBXL17, CCR6, ALG14, VPS37D, FECH, GNAL, LPIN3, PARD3, FXN, EPB41L1, TMEM45A, PLEKHA1, CORO2A, GPATCH2L, PPP1R13B, TRAPPC3L, CORO6, ANXA3, RABL2B, NDUFV1, KMT2D, PSMD2, FAM133B, PLCB1, TRIM38, MIDN, KANK1, POGZ, ZSCAN2, LMNA, KIAA1143, ID2, MEAF6, MOSMO, UCN, PGGHG, PILRA, AKR1C4, NIN, ZMIZ1, S1PR3, TTC21A, CYBC1, GMPPB, LTBP1, FAM120A, SMIM7, RPL13A, NABP1, RBM25, ITIH4, NFIC, CTSO, UVSSA, BTNL2, SBF1, MINDY3, SLC2A14, GGA1, HECTD4, NPLOC4, DPAGT1, HP, CPEB1, FUBP1, OBSL1, NFAT5, FLRT2, CEP112, LMF1, BBIP1, ORM1, SEMA3B, GTF2I, CDK10, ASB7, USP7, CDKL3, COX20, KLF17, LITAF, IFITM2, EMC9, CDC42EP2, MYL5, SPRY4, SCRIB, OSR2, PXYLP1, PBX3, GPNMB, TAOK2, CCDC177, TUBGCP6, CHMP4A, PCID2, BRI3, EHBP1, ATG7, PARP1, ZFC3H1, MAP3K10, NAP1L3, CCDC149, L2HGDH, VCF2, C19orf18, GJD4, WDR24, PRUNE2, IL1RAP, TBC1D8B, MOGS, CHORDC1, MAPKBP1, CCDC137, LNPK, MANBA, BIVM, DPCD, CLMN, NR2F6, KDM5B, ZNF652, ANKRD36, TRPV1, AGO3, ENO2, SNRPG, ATM, KLHL17, TRMT5, RABGAP1L, PRKAR2B, INPPL1, ZFYVE1, TBC1D1, SLC35E1, ATOSA, ACAN, CIC, MTCL3, PPP1R12C, DBNL, CD55, LRP1, TOP3A, LY96, PTPN14, FAN1, BOD1L1, VPS37A, CCDC136, MAP3K4, TIPE1, EDEM3, ASRGL1, EPS8, TMEM267, SNAPC5, UPF3A, BACE1, SLC16A12, SELENOW, PCNX4, ARPC5, LAMTOR4, SCN8A, CNOT11, RPL13, COMMD6, UTP11, EID3, TNS1, SLC35E4, CCNL2, NIBAN1, LEO1, RAD52, ATF6B, FLNB, RPS27, PTPN11, SLC25A18, EMG1, NPFF, KCNJ12, DHX37, KLHL18, ADCY4, ZMYND8, RPS6, HELZ2, HSP90AA1, NFATC2IP, CDC16, H4C12, TRIM66, HMBS, TPR, DPP9, ZNF444, SDF2L1, PPP1R3F, NCOA4, HIVEP3, ZNF85, KDM6A, RBM39, SLC25A6, PCDHA11, ENO3, EBPL, ZDHHC11, SMAD5, EMC1, GNAS, TTC17, ZNF280B, RBM6, ATP6V0A1, ODF2L, RPS2, EP400, CBX1, KCTD3, UCN2, KLHL22, PICALM, STRADA, MMP19, RANBP2, ABCA9, PTGR3, GABARAP, PDCD6IP, NR3C1, MPP1, SSBP3, HMGB3, TMEM258, ALDH16A1, TBC1D9B, NXF1, DNAJC21, RNASEH2C, UBAP1L, SLTM, BAG4, PFDN4, RDH13, PHLDB1, ILDR1, TLE1, KCP, CLDND2, SF1, EHMT2, NCR3LG1, TCF7L1, NSUN5, LSM14A, ZNRF1, VGLL3, LYPLAL1, B3GALNT2, MTMR14, SPTAN1, SPG7, ZNF526, C16orf89, ATP13A3, DDX55, AS3MT, WDR74, CYSTM1, CETN2, RAB5B, ARL4C, C8orf82, RPLP2, HOOK2, SAMD9, HIP1R, GAK, TEAD1, ZNF805, CNOT12, LRTOMT, XPA, MICALL2, EIF4G1, ABCC10, RPF2, KLHDC4, HSCB, PRMT2IP, SPEN, NKTR, FAM162A, ABCC5, AKAP12, NFS1, EXOG, SKA3, CYSRT1, ADAMTSL1, TIA1, CFLAR, ARFGEF2, OSBPL2, MEGF8, CAT, CENATAC, GSG1, CCDC88C, NUDT1, PTP4A1, TM9SF1, RUSC1, GNL3L, KANTR, TYW2, ALG11, CENPW, MACROH2A1, ING5, FRMD4A, LRP2, ARHGAP35, ELP4, ATAD3A, CYP1B1, NAV1, DLG4, THRA, SZT2, FAT3, LRRC1, ZFP36L2, DYNLT3, ITPR3, TMEM97, AFF1
Column: pone.0179583.s006.xlsx-RNA_BPS_at_10_nM-Symbol

Genes (692): ABI3, SLC39A11, BRCC3, NSF, CCDC177, GPAT3, FEM1A, TM9SF1, WDR4, KLHDC9, YIPF3, ZNF578, ELP5, KIAA1143, HPDL, DGKA, GRK3, YPEL3, PHLDB3, GNPTAB, DIO2, TRIM32, B3GALT4, SAMTOR, SLC25A36, CYB5R1, H2AC1, PTPN14, UBAP1, HYPK, DNAJC14, ZNF547, LPCAT2, HOXA7, PSMA1, CAPNS1, RRAGC, INA, HIP1R, AFDN, GEMIN5, SLC29A3, HLA-F, MMP11, CDS2, TMEM200C, TNFRSF11B, C1orf35, RAB4B, CLIP4, AKAP12, PNRC2, MIEN1, FUT8, YPEL5, ZNF410, OLFML3, AIP, RPRD1B, SERTAD3, EPHB6, PRIM2, HELQ, ZEB2, TMEM229B, RPL19, IRF9, FERMT1, TFE3, CIAO3, LAIR1, COLEC11, MTMR12, RTL8A, CAPNS2, RANBP3L, SEL1L, CMTM3, CIZ1, ADAM15, SPATA2, TACO1, PRMT2IP, SAP30L, LIAS, MYPN, DGCR2, DCXR, SCAMP4, TSPYL2, CFL1, TRIM13, STAU1, RTN2, TNFSF12, BACC1, IVD, BEX1, FXYD1, CPNE1, KBTBD11, PDGFRA, KRT31, SCARF2, SLC23A2, CD99, PARN, DAP, ABCB9, UBE2H, RNF213, VKORC1, HSPB1, RPL32, ZNF317, WDR83OS, BCL7B, CC2D1A, CACNB2, TIMM22, CTSD, RBCK1, MLEC, WBP1, PRKG1, ZFYVE28, EEF1A1, APOE, PTK2B, PDGFD, PLAU, EEF1B2, KIAA0232, SUMF1, SEPTIN9, ISLR, C1QTNF5, ATP6V0D1, C1orf159, AGO2, B4GALT7, EPN2, PLBD2, CCT4, JMJD8, NAP1L4, MBTPS1, C6, NFIB, FAM234B, FASN, BKGD, CD2BP2, SYNE2, CDK11B, SLC35C1, INSIG2, SELENOW, GCOM1, RPL13A, TUSC2, TFPI2, PKMYT1, ANKRD11, VIM, KDM1A, BAX, CCDC149, GPATCH11, UBA1, NPM1, NTHL1, ZNF813, C19orf73, OSBPL2, WRN, ZMIZ1, GAS6, GFOD1, TMED10, SMARCD1, OLFML1, CST3, FUZ, ITFG1, BMP6, CRABP2, DAAM2, SLC22A23, RPL6, CNN3, KCTD10, SERINC1, TMEM50B, MAPK7, NRSN2, KMT2A, ZKSCAN1, WDR54, HLX, WBP11, GNL3L, NUP98, NONO, IGF2BP3, RPS18, MFAP4, C1R, NOL12, ARPC3, ZDHHC9, MED18, PCID2, IFITM2, CEP164, TAF13, TMEM59, PTGIR, ZFAND2A, UBL7, LRP10, TAOK2, MFAP5, ASXL2, OTUB2, HMOX2, NCSTN, PAXX, INVS, BBS1, POGLUT2, DPM2, TLN2, ATP6V0B, NOC3L, GRINA, LUM, SIN3A, SP100, HP, ZNG1E, MTCL3, MSRB2, VEZF1, GADD45G, MFGE8, NPTN, PLD3, CHST12, PHF1, SLC44A2, MT-ND5, RRAS, PPM1D, SORD, SSU72, BBLN, AAMDC, RHOA, CCDC80, PBX3, TPP1, MPZL1, ORAI1, MARCHF2, TTC7A, ZNF580, PRRG3, SERINC3, ICA1, MED20, SNRPN, ARHGAP11B, PSMA2, IL1RAP, CHAF1B, TATDN2, PEA15, MT-ND2, RPL10A, MYO1D, RPL17, BROX, EIF1AD, CD302, ATP6AP1, SRPRA, ZNF358, EN1, SAT2, ZNF761, CXorf38, F3, CABP4, TRO, MAMDC2, CYB5R3, TBCEL, EBF3, ARF3, EXT2, LPXN, RALBP1, IL23A, ISYNA1, BPNT2, ADAM17, MPV17, TBC1D17, LTBP3, AP2A1, DCAF17, DNAJC4, GPX3, SPTAN1, SAMD14, GHDC, CAPN1, NDUFAF6, CDCA4, TMEM45A, CAMSAP2, LYSMD1, TWIST2, GTF3C4, TPRN, BNC1, ACBD5, TSKS, CD8A, SLC25A6, SMOC2, NOL8, PDCL, MXRA5, HIPK1, GPAT4, WDR83, PPTC7, DKK3, FAM162A, ZDHHC3, NAB1, FKBP9, STAT3, LTBP1, ASPRV1, PAPOLG, TSTD3P, STK17B, TRPS1, TRPC1, PIGQ, BABAM2, SMARCA2, WEE1, KCTD17, PDPN, NPR2, CCDC6, MAN2A2, NFKBIB, BBS7, RECK, AMIGO3, IPO13, IFITM3, SELENOP, VPS41, LYPLA1, ZDHHC17, TOR1AIP1, IL1R1, YIPF1, MAPKAPK2, ZFYVE1, ST6GALNAC6, SNX27, SET, EPS8, DDR1, HAND2, ZNF644, SNAP47, SPEN, MT-CO2, FNDC3B, PKM, UBAP2L, NMB, ANXA10, CNBP, ZFHX4, FBN1, RPS6KA2, PPP1R18, HSPD1, MARCKSL1, MBOAT7, YAP1, PLEKHF1, LY6K, CLBA1, HSPG2, TGFB3, GASK1B, RAB6A, YPEL2, GRK5, MAP3K13, HEXB, TLR4, IRF5, CDKN1B, RNF167, SERPING1, ZNF564, ANTXR2, DAGLB, PPP3CA, STARD7, INTS3, NUP133, COMTD1, RCOR3, APOO, RPA2, MSANTD4, HNRNPH1, CEP250, RFNG, RPLP2, TRAPPC2, MOB3A, HENMT1, PRSS12, HBP1, LIPE, PRPF40B, WIPF2, HIVEP3, HIPK3, CDCA2, VIPAS39, C1QTNF1, FTSJ1, VSIR, TMEM250, FKBP1B, MBD2, LZTS2, ZNF414, UBTD2, POGZ, ACTR1A, TCP11L2, LPCAT1, LMF2, ZNF787, MAP2, UQCRC2, CCDC124, SRRM3, CCDC127, CHMP1A, GGACT, WIPF1, PNPLA3, EPHX1, MAN2B2, ARAF, RBBP4, STIM1, MEA1, PIGG, CCDC7, TMEM59L, CLTB, MCRS1, MXRA8, PCDH18, ALG11, CS, RPS27, LSM14A, CSF1, CDK11A, GPR108, PTPN11, HMOX1, FSD2, SLC16A13, POGLUT1, RPS10, ARRDC2, INMT, MYBL2, SCAF1, NTRK2, ARSG, RASL11A, CA2, TRIP10, SLC35A2, CBX8, FGF4, USP32, SLC46A3, TRAPPC1, ZNF549, PCSK7, SPATA18, ERAL1, MGAT1, SH3BGRL, SMPD1, CALML4, ACOT11, INF2, THOC2, C5orf15, ZMAT5, RPN1, LEMD2, CD81, DNAJC21, CCDC120, VPS52, ZCCHC17, ZNF248, PHF11, FBXW5, GRPEL1, PTPRF, HIC1, FCGRT, MROH1, PEAK1, LSM5, CDC50B, RWDD4, RASSF4, RPL13, CPLANE1, WDHD1, COPZ1, CAB39L, CHID1, OSBPL5, PLCB1, GALNT12, IFITM1, SSH3, ANAPC1, NT5C2, LEO1, GEM, FCHO2, CLSTN1, PPM1B, FKBP15, ANKRD24, LRCH3, ANKRD13A, TRIM6, PKIG, DENND3, ROR1, KPNA6, SHLD2, NME3, PRICKLE2, H4C12, DCP1A, RNF26, ANKRD40, RPL24, BIRC2, MYO5A, CLEC2D, MT1X, SPIN1, VPS37D, ACAN, TP53INP1, FZD2, PARP1, EDC3, CST5, DRG2, RPS6, CHD8, ZFYVE16, UNC93B1, VAMP4, SACK1G, JUP, HEXA, PLPPR2, CDK4, CPT1C, FBLN1, RGMA, ZFP36, SPECC1L, LRSAM1, COL6A3, C1S, CFL2, ERI3, B4GALT5, NDFIP1, CHPF, CEP350, SMC1A, FOSL2, INHBB, HIPK2, FTO, RAB5B, ZNF383, KNSTRN, HYLS1, CCNI, HGH1, SKI, MANBA, TBX19, DOCK9, CBX1, TMTC4, DYNC1I2, ZFP36L2, CYB5D2, ADAM12, SH3KBP1, ENPP1, FMOD, GTF2E1, TBC1D22B, S100B, SECISBP2L, SNRNP40, FST, SLC48A1, RABEP1, SSPN, SFRP2, ZNF518A, SOX13, TPST1, OSER1, BCAS3, POGLUT3, LARP1, COLGALT2, TRIM26, CALB2, ZMAT3, ARHGEF1, KANTR, DCTN1, SHC3, GRAMD2B, ZC3H11A, PDLIM1, TMEM115, ABTB1, TMEM179B, MLF2, ZNF420, PARG, CNR1, ILK, POMGNT2, SPRY1, PPM1M, JRKL, TMED7-TICAM2, COPZ2, CDCA7, CDON, TMEM185A, CKMT2, JADE1, AHCYL1, NPEPPS, CLCN7, MAOB, RNF145, HCAR2, SMG5
Column: pone.0179583.s006.xlsx-RNA_BPF_at_10_nM-Symbol

Genes (1388): IRX1, PDGFRA, CD163, MRPL27, TM4SF1, PTGS1, DENND3, SMARCA2, LSM5, RAB18, ZBTB38, S100B, APCDD1, CYP7B1, MEN1, METTL25B, PXMP4, COX8C, FGFR3, FTO, CA2, SEC63, SFMBT1, VIT, TMED9, FKBP2, ELAPOR2, PPP1CB, CTSF, TOMM34, FBN1, CREG1, CHRD, MOB1A, GPD2, CPEB1, VCAM1, CCDC85A, SYNPO, CLEC3B, NDRG4, KRTAP5-4, DNAAF11, PREX1, LHFPL3, CDS2, MANF, BCHE, SEPSECS, PGAP3, YIPF6, IFITM3, LMNB2, GPD1L, B3GALT4, FAM120A, COMMD2, CARHSP1, NUP43, CD81, ARMCX6, BRD7, CARD6, FBXL22, DGCR2, RBM17, CELA2B, TPM4, GREM1, OMD, IL1R1, MEF2C, TBC1D1, C2orf68, USPL1, CRBN, VKORC1, KMT2A, LIFR, RBM3, IL10RB, NTHL1, HIPK3, TRIQK, TRIM6, GNG11, EPHB6, TNFSF10, MTX3, PIGF, ITGA5, L2HGDH, AACS, C6orf136, ZNF395, NAP1L3, HEXA, OGN, CCDC149, LRP8, UBE2D4, SLC49A4, SDF2, EFS, CCDC170, CELF6, DNAL4, LAMA1, CRY2, MASTL, TMTC1, FBXL7, SMOC1, MAP3K20, PPIC, CFLAR, ENO1, APRT, SAMD4B, ST3GAL4, REEP6, C1QTNF6, PCDHGA12, SELENOP, TMEM140, TMEM59L, MRPL37, GSG1, TMEM50B, TIMP3, MT-ND6, PTP4A1, SLC43A2, CEP290, TSFM, MARCHF4, KMT2E, APOL6, LUM, CYB5D2, ASPA, CDON, SRSF11, AHNAK, GPALPP1, INF2, RIN1, SLC66A2, ZNF615, RNF13, BCAS4, PRRG1, ECM2, P2RY1, GLP2R, TM2D1, ELAC1, DNAJB9, RPP30, RAB3B, CH25H, SMIM14, PCYOX1, RGL1, ARGLU1, CLN5, FAR2, LMAN2, SERPINE2, HIF1A, PPM1D, MOK, ZNF248, ARMCX1, MAF1, HECTD4, HAUS4, COLEC11, CNOT8, EBPL, ZBTB16, TNFRSF1A, SLC9A7, MALL, COPZ2, PARD3, ODF2L, AAK1, BCLAF1, GTSE1, TLR3, CASP3, ST6GALNAC6, KLC2, TARBP2, FNDC3B, COX11, ARHGAP22, ING5, AMOTL2, ABITRAM, ZNF397, TUBB, SBSPON, OIP5, RNF170, PIEZO2, PDE7B, KMO, SNAP47, WBP1, TUG1, PEX11A, IGF2BP3, CCNI, H4C12, RARA, MAP2K5, FCGRT, SPMIP6, CLSTN2, SRXN1, RASGRP4, ISLR, TBL1Y, FSTL1, SORD, BBS7, RPS6KB1, TCTN1, PRDM4, ING2, SUMF1, FBN2, RNF26, ATXN3, CAVIN2, PDE1A, ZNF428, DNM1L, DGAT2, SERPINA3, MRPL52, CABLES1, CUTC, BMPR1A, RABL2A, CXCL8, CBX7, CCDC77, PLD1, NEK6, CREBRF, CXXC5, CD40, NID1, TRABD2A, KLHL10, SERPINF1, TMEM64, GET1, BRCC3, LARP1B, TBXAS1, NCR3LG1, TUBA1B, WIPF2, CLDN7, NLE1, ASPRV1, SAMTOR, CXCL2, RMDN1, AMD1, IGSF10, ENPP2, PPP1R1C, PHF20L1, XPO6, RANBP3L, CBR4, SMARCA1, ARHGAP24, KIF4A, PMP22, DNAJC4, FRMD4A, RAD21, DNAH2, H2AC20, MDH1B, MOSMO, SERTAD1, CFAP410, CNBP, TYSND1, TXN, MIF4GD, CCDC117, TRAPPC2B, SLC48A1, HSP90AB1, NAMPT, ABI2, HYCC1, ZNF823, FBLN1, CHST2, GPAM, ADGRL2, TMEM258, REEP5, TMEM250, BORCS6, DCLK1, DUSP5, PPP1R1A, HMOX2, MXRA5, MAP6, PMEL, CDCA2, DNAJC27, SAP18, MIA2, H3C4, CCDC7, COASY, DYNC1H1, PABPC1, CHRDL1, HBP1, PRPF40A, ATP2B1, LRATD1, JAM3, PLEKHA1, CHURC1, CCND2, CACNA2D4, PFN1, SLC20A1, PAIP1, EPHX1, ALOX12B, RRP12, SIRT4, ZNF766, ROR1, SKIC8, BTG1, ZNF30, TMEM45A, FAXDC2, TBC1D31, JAK2, SLC38A6, RSU1, SCARA3, UBR1, ARAF, NICN1, FMO2, POP1, MGP, TAOK2, ZFAND5, RSBN1L, ZNF70, POP5, H1-0, HTATSF1, NUP37, REV3L, MMAA, NABP1, LOC728392, ZNF875, EXOC8, HMGA2, DMAP1, ANKRD36B, C9orf153, COL6A3, TACC1, SHANK2, EDNRB, THAP3, ALDOA, ZMYM2, PER2, SLFN11, GADD45G, BTD, EMP2, PID1, ADGRB2, OLFML3, ABCC3, MACF1, SIDT2, USP15, CEACAM20, DENND1B, CDC37L1, TAX1BP3, ABHD8, ANKRD49, ZNF17, ZHX3, KANTR, YTHDF2, BPNT2, GAPDH, ETFBKMT, SPEG, SPOCK1, OC90, SOBP, WDR86, ECHDC1, TMEM59, CYP27C1, CAMK2D, EP400, KBTBD7, SHCBP1, MED18, GRK3, TOR4A, C22orf39, ACTN1, FMO3, MAP2K3, SLIT3, KRT34, UNC93B1, ATP8B1, SACS, NGFR, SLC25A6, EGFLAM, LMNA, TRAPPC10, ARHGEF2, FOXP1, ITGA3, RASSF1, CMTM3, CHD1, PAIP2B, FOXN2, DIRAS1, SLC44A2, HPR, DNAJC19, TANGO2, NRP2, PLEKHG4, RCOR3, P4HTM, HGF, CA12, EIF5A2, FBXW5, SRP19, PRDM2, RAI2, PAPOLG, ABHD14A, IL13RA2, GHDC, TUBB8, ACVRL1, FAM50B, ATXN7L1, F3, BDH2, HUWE1, PXYLP1, HCFC2, IKZF2, POGLUT2, EFNB1, ZSWIM3, OXR1, ZNF493, LAIR1, BCL2L11, VEGFC, ACOT7, YDJC, AKAP12, MFAP4, USP10, SMC1A, STMP1, DEF8, AFF4, DHRS3, MAP1LC3C, MYO5A, ZNRF3, IGF2, BBOF1, DOK5, MAN2A2, CKMT2, NRN1, PCID2, PARP3, SRPX2, PAXX, DNAJC15, PRICKLE2, MTHFD1L, MANBA, TGFBR2, VSIR, TNNC2, COBLL1, TCP11L2, JADE1, IL11RA, THRA, C5orf15, PRKG1, CST5, OFD1, MFAP5, CCDC121, VAC14, ABHD11, SQSTM1, GOT2, A2M, DLC1, COMMD10, GTF2H4, FZD2, OBI1, FBXL17, IQCJ-SCHIP1, KITLG, IL17RC, ATRIP, GRPEL1, STEEP1, CD14, HAND2, HMOX1, RPL24, PDK4, DERL2, MAN1A2, FXYD1, XPA, PLTP, GEMIN8, MOSPD3, OXCT1, COLGALT2, BEX1, ALDH1A3, TMED10, CHI3L2, PFKP, ZFTRAF1, FBXO8, DECR1, SLCO3A1, ANAPC10, KCTD10, HK2, HIPK2, ZMYND12, NUDT14, PTEN, CSF1, TEAD1, BEST1, EML4, RILPL1, BAIAP2L2, JMJD7, ZNF572, BMI1, LDB2, GOT1, KNL1, SGMS1, CD2BP2, FKBP1A, SOCS5, KAT8, EIF4A1, TUBA8, ING3, ZNF287, VPS37D, ADHFE1, KLHL9, CLIC5, FBXL14, DIO2, B3GNT5, EVI2A, CEMIP, CPEB2, C1R, KRT31, MSANTD4, SOWAHC, CNRIP1, UNC50, NKAPL, FUZ, KAZALD1, RBFA, ROGDI, C1orf35, FBXO41, ENTPD6, SAXO6, MMP11, LBR, CTF1, IFITM2, CALB2, TIGAR, TUBA1C, YBX1, WDHD1, PLXNA4, MYCBP2, BRIX1, SECISBP2L, FOSL1, HPSE, RHOC, ANXA10, CDK2AP2, ATXN2, TUSC2, FKBP7, ADD3, ZFC3H1, CKB, TAF13, PRR7, SPOCD1, OCIAD2, SLC38A1, FASTKD2, ARHGEF18, ATAD3A, CDYL2, ZCWPW1, SYTL2, BRI3, TBC1D2B, ANKRD13A, TMEM42, PIGS, ASPHD1, CDC42EP4, SYNJ2, UTP20, THAP1, MAPKAP1, PDZRN3, ARMH4, CD83, VARS1, MKRN1, CDC16, TOR1AIP1, MIER1, BIRC5, PKDCC, BMAL1, FGD5, TRIO, PLEKHF1, NFKBIA, FAM131B, GSTA4, RRAS, COPS7A, SMS, SLC4A7, DPAGT1, HMGA1, TRPM7, TPM3, SRRM3, BMP6, HSPG2, PRKDC, SELENON, AGO2, DRAP1, DRC9, MYOF, HSP90AA1, MT1X, LRPAP1, MICU3, ZNF282, TRO, USP53, TRPV2, FHL1, GMPR2, NTN1, LRFN4, CARS1, LHPP, CCR7, CHST14, SLFN5, TRAPPC9, GNAI3, STARD5, ZSCAN21, LARP6, HIF3A, KIF2C, TBC1D22B, EBF1, TSPAN31, TAFA2, LEAP2, RASL11A, CD302, CCDC28B, FBXL3, SCN8A, OLFML2A, AHCYL1, TMEM185A, PODN, PLA2G4C, DNAJA4, MLKL, NUDT6, C14orf93, PC, SHLD2, ALDH4A1, APOL3, FAM241A, SACK1G, ABHD5, TRIM4, MTHFD1, PLCL1, ADAMTS9, MITF, MTMR12, EEF1AKMT1, GINS2, POMGNT2, C1QTNF1, STOML1, CILP, VCAN, RCOR2, HACD3, SMNDC1, B3GNT9, INVS, FZD5, SOX13, ZSCAN9, TGIF1, YLPM1, SAR1A, TMEM216, ZSCAN12, CAMTA1, EDA, SP4, CLCF1, ZNF721, AMDHD2, GPBAR1, TMEM119, PIK3R1, CPNE7, GRK5, LAMC2, PPFIBP1, SAMD14, B4GALT5, TSC22D3, IFITM1, PHF2, MTURN, CLMP, TPX2, COA5, CKS1B, TRIB1, TUBA1A, ATL3, BCL2L2, ZFYVE1, CEP63, GPSM1, CENPF, TIMP1, AMPH, ANKRD11, ZDHHC21, CDKN1C, KRT18, UPP1, GPR155, DPP4, NUDCD2, CYB561A3, LRP1, RGMA, GPATCH2, PES1, PPP1R15A, WWOX, RASL10B, PIGH, RFK, CLIC4, NRP1, WDR82, BTN3A2, HIRIP3, PATJ, INMT, EMX2, NFIC, SLC35C1, FKBP9, KRTAP4-1, YBX3, KIF7, TNFSF12, PLCD3, TRIOBP, BHLHE40, RPL21, GEM, VASP, LHFPL2, C8orf34, THYN1, LTBP1, FMOD, DBT, POLR1A, EVA1A, PCOLCE, GGT7, DGCR6L, KLF9, GLIPR1L2, ADCY3, EPB41L4B, AREG, SLC25A15, PKM, CDKN1B, F11R, SNURF, ELANE, ARNT2, ERCC4, ABCC6, PAICS, PROCR, ITPRIP, AGTR1, WDR74, JDP2, SULF2, ARPC5, OBSL1, OR8B8, EDEM3, ZNF821, CEP19, XRCC1, MARCKSL1, LPCAT2, NUDT4, NAA50, EPC1, ASPN, MAFF, TMED7-TICAM2, TSPAN6, ZNF436, FZD1, NHLRC3, TLE3, TUBB3, CPED1, FAP, MFF, RPSA2, SERINC1, IK, TNFAIP8, PLK3, MATN2, PLEC, CASP6, RNF216, WDR83, FAM3A, ATAD3B, PCDHGA2, TRIM35, FHOD1, TMEM230, BCL2L13, FES, FPGT-TNNI3K, USP18, CYP4B1, APOO, KLRG1, PDP2, POLR3GL, FASN, LRRN3, CCDC69, ZNF624, GUCA2B, NAV3, HPS1, ANKRD39, LOC728743, VAT1, C1orf21, ABRACL, PICK1, CHI3L1, WDR19, ORMDL3, FAT1, CNPY3, CARS2, WDR13, SDHAF3, ADORA2B, H4C15, RARRES1, CHST12, FLNB, PLSCR4, CASTOR1, SLC39A11, CHST1, INHBC, NR3C1, RNF225, USP39, DST, LHFPL6, PYCR3, AP3B2, GPR32, SPCS1, C1GALT1C1, PI16, MAGEH1, PIGQ, DCN, RASD1, PTH1R, CALHM5, KMT2C, GPX3, KATNIP, MCEE, RFX5, CHID1, CHAF1B, TRIM41, CBARP, ETS2, CYP2U1, ACAN, TCEA2, GSTO1, SSTR1, CEP350, TMSB15A, SYDE2, MGARP, TUBB2A, CCNA2, CORO2B, CCNB2, TMEM225B, TRAPPC2L, TBCC, COX6B2, HAUS2, HSPA9, TMOD2, MCTP1, HS1BP3, ITGA10, IVD, TULP4, TBCD, OSBPL6, ADGRD1, CDCA7, CKLF, CTSO, PAQR5, HERC2, CMSS1, NAP1L1, UCK2, OSBPL3, MSRB2, ITM2A, ANG, H2BC5, UBR4, RCBTB2, MYPN, HSD17B6, WDCP, XRCC3, TRMT61A, NMT1, GCOM1, TMEM132C, PHLDA2, MIMS2, IRF4, MAP3K14, GSN, FLOT2, SMYD4, HEATR5A, TFPI2, NUDT16, PIK3C2B, PABPC3, DOCK9, C10orf143, OSGEP, NDN, SLC16A12, C9orf85, GPR135, CAPS2, WASF3, UTRN, GABBR2, PTCH1, SMG1, SRGAP2B, TSPAN3, OLFML1, CAPN2, TPD52, STARD13, ANTXR2, SLC18B1, CEP41, RAMP1, PPY, PDE5A, PLPP1, FLNC, EFTUD2, SLC27A3, L3MBTL3, PDLIM7, FAM151A, SNRPN, SUPV3L1, RECK, KLHL20, DENND2A, NETO2, LRRC42, PLEKHA2, STEAP3, BUB3, CDK7, ACTR3, TBX18, TMEM217, WDFY3, CST3, TMBIM4, SNX24, ANAPC16, ODF2, LMOD1, GADD45GIP1, C15orf61, NUSAP1, TNNT3, CXCL12, AHNAK2, ATP5F1D, NANOS1, BKGD, ORMDL1, ENTPD4, ELP6, CTPS2, RABGAP1L, RPL22L1, RSPH1, ACER2, RPS6KA2, ASCC3, SPEN, RPS21, LIG1, GASK1B, ME1, ITIH3, SSBP2, NFE2L1, ARPC5L, FZD7, TAPBPL, ARHGAP29, GRB14, PPIA, MMD, TNRC6B, TNFRSF12A, MICAL1, ZNF154, PTMA, DCUN1D3, INSIG2, CPT1A, SLC38A7, CDIPT, IRF5, BNIP3L, CD99, SET, PCLAF, ZFP62, SLC38A5, DHFR2, WNT3A, TMEM245, SH3BGRL, RALBP1, MAP2, NUP155, UBTD2, MARCKS, CNPY4, HAS1, MIS12, DEPTOR, CACNB2, BCAS3, PDK1, FMO4, ANXA6, STX6, FUT8, TMEM79, MMP19, ZNF600, TTC14, PPM1B, CPZ, HINFP, SLC7A11, ERV3-1, MAN1A1, MTCL3, TCF25, SERPING1, STX12, LMBRD1, B4GALT3, AIG1, PTPN14, HIP1R, SPECC1L, OS9, TIMM8A, INHBB, TPCN1, FOXN3, EYA3, BDKRB1, SRPX, RAP1A, CDKN2D, ARHGAP26, MOB3B, CYP2W1, BBIP1, KDM4B, GPRC5D, TNFRSF11B, PIEZO1, CFD, KPNA5, EDEM2, LYRM7, LY6K, DAZAP2, TMEM35B, KMT2D, GOLGA7, UTP15, PRUNE2, JAG1, NEK9, ROCK2, ARRDC2, MRPL34, SMAD6, CFAP69, PSMG2, STIM1, ITGA4, CXCL5, TRAPPC6A, HDDC2, SPNS1, ALAS1, LIPC, PHOSPHO2, P2RX2, C2orf81, BABAM2, PAK1IP1, TTC17, TFE3, AP4M1, NCEH1, PTPRS, FRMPD4, TKFC, BAG2, HNRNPH3, PPM1M, TRNT1, TBC1D8B, LZTS2, VCF2, HMG20B, ZNF33A, EBF3, SUMO1, SELENOW, MED26, CEMIP2, SMOC2, FGR, CCDC107, ADPGK, FJX1, ANGPTL1, CD9, MECR, SEPTIN9, HP, C1S, PYGO2, DEPDC1, PRRC2C, TMEM242, SH3D19, PRSS12, ERP29, MCFD2, HNRNPUL2, FNBP1, SLC25A19, FAM199X, SFT2D2, AMIGO3, DOCK11, SPARCL1, TMEM38A, C5, PLIN3, ZFHX4, PDLIM1, PLAU, TBX3, FAM177B, SH3KBP1, BCDIN3D, WNT11, SEPTIN14, TIMMDC1, TLCD2, SMIM11, LIMS1, BUD23, SSPN, APOL4, KLHDC9, PDE4A, PINLYP, ID4, SLC18A3, ABLIM2, YPEL3, TEX10, RASSF4, WHAMM, RDH14, RAB7B, AAMP, TMEM86A, C6orf89, VPS4B, PLCB1, GUSB, ANKRD36, ISCU, SSU72, TMEM233, VDAC2, SMIM7, RMDN2, SLC25A51, USP48, NPM1, HARS2, HDDC3, TENT5B, CYP3A4, MYO18A, NFYB, ADRA1B, ARHGAP20, C1orf54, SLC25A18, APOBEC3G, ETV2, PKMYT1, UBE2H, PLPP3, RAB40B, NAV2, ATG5, FXYD5, NDUFC2, PAIP2, CTSC, FST, CDCA5, COTL1, OSBPL1A, SLC19A3, DNAJB5, EPS15, SPIRE1, KLHL29, AGO3, TBC1D8, LARP7, MPPE1, MDGA1, YIPF1, PTK2B, STAU1, TWIST2, ATP10B, UBE2NL, SUN2, KPNA6, ZNF32
Column: pone.0179583.s006.xlsx-RNA_BPA_at_10_µM-Symbol

Paper: PMC5476258 (part 1 of 2)
